Source: Rummagene, which extracts columns of genes from supplementary tables. Genes are given as human symbols even where the study used another organism, and not in the table's order.

Genes (70): ADH5, BRIX1, BTF3, BTF3L4, C1QBP, CACYBP, CD9, COL7A1, CSE1L, CTTN, DDX18, DDX19B, DDX21, DDX27, DDX56, DNAJB1, EIF1AX, EIF1AY, FERMT1, FTSJ3, FUBP3, FUS, GPI, GSTM4, GSTM5, HAT1, HMGN1, HMGN2, HNRNPA0, HNRNPA2B1, HNRNPLL, HPRT1, IPO7, KPNA1, LAMA3, LDHB, MCM2, METAP1, MSH2, NCBP1, NDRG1, NPM1, NUCKS1, NUCLEOLIN, PAK1, PAK2, PES1, PHGDH, PKP3, PPM1G, PRDX6, PSAT1, PUF60, RBM14, RCN2, SLC1A5, SLC25A22, SLIRP, SMS, SNRPA1, SORD, STRBP, TAF15, TIMM13, TOP2A, TRIM29, UBAP2L, VBP1, YBX1, YBX3
Column: 12943_2021_1403_MOESM3_ESM.xlsx-Up-regulated_proteins-Unnamed_1
Caption: from patients with early recurrence (ER, < 10 months) versus late recurrence (LR, > **3**)  Additional file 3

Genes (35): ACAA2, ACOT1, ADH1A, ADH1B, ADH1C, C3, CENPE, COL1A1, CTSC, CTSS, DHRS7B, EHD2, EMILIN1, F13A1, FBP1, GBP2, GLRX, GNG2, HLA-DPA1, HLA-DQA1, HLA-DRA, IGK, IGL, JCHAIN, KNG1, LIPA, NDUFS4, SAMHD1, TAP2, TBXAS1, TGM2, TMT1A, TPSAB1, TXNDC5, VIM
Column: 12943_2021_1403_MOESM3_ESM.xlsx-Down-regulated_proteins-Unnamed_1
Caption: from patients with early recurrence (ER, < 10 months) versus late recurrence (LR, > **3**)  Additional file 3

Paper: PMC8393456
